Paper: PMC10164759 (part 1 of 4)
Gene lists read by software from the paper's tables and supplementary files (Rummagene). Names were converted to human gene symbols, whatever the organism studied; row order is not kept.

Column: mmc2.xlsx-Sheet1-gene
Genes (2466): CBX1, CLEC2D, CBX5, FTL, MRPL51, EPS8L1, LGALS2, CBX6, CORO1A, CHD9, CALM2, ELK3, CTNNBL1, HYCC1, P2RY14, MIA, RHOV, DNAJC10, TRMT112, CASP14, LAMTOR4, PFKFB3, SH3GL1, SLBP, ARID5B, CCT5, OASL, EGR1, SUZ12, ANXA1, SLC2A1, RPL19, SCARA3, WBP2, NOP58, HMGB2, FNBP1, TPX2, TACC1, ITGA6, PSMB3, DNTTIP2, DDX18, FXR1, ALOX15B, SPINK5, NR4A1, MIS18BP1, ATP1B3, CNOT9, RIF1, PNRC1, FBXW7, FAM114A1, CTSV, PPP1CA, LY6K, NAAA, TMCO1, ITPRIPL2, IWS1, SPN, CRB3, GPSM2, RAB1A, LYN, XIAP, GRN, SQLE, HLA-DQA1, DDIT4, DNAJC19, HMGN1, TGOLN2, GSTP1, S100A2, UBC, LGALS1, STOML2, EVI2B, TPP1, HTATSF1, NDUFA1, PTOV1, SLC25A37, SOX4, RIOK1, RNF168, PHF11, ELOVL1, RPL28, ATP6V1A, ACOX1, DDX27, CYC1, CKAP5, CXCL2, EEA1, STX12, IFITM1, C12orf75, GBP1, REV3L, RRM1, XRN2, CEP78, MED10, MET, ABLIM1, DUSP2, CHMP3, ZCRB1, RIPOR2, SPTY2D1, SP100, NDUFC2, CHLSN, GSPT1, THRAP3, BOLA3, LAPTM4A, TRIM44, BTG1, MAP7D3, PRPF4, GJB2, LTBR, GPX1, SMIM5, ZC3H8, PA2G4, SELENOK, NIN, TNC, IFI16, MAF, EIF2S2, SBDS, NAP1L1, ZC3H15, MRPS21, FER, FYB1, SAMHD1, GNAS, AHCTF1, MITD1, NCOA7, TKT, C1orf162, CD93, SLC25A5, DSTN, RAB7B, TXNIP, RPL7L1, ITGAL, INPP5D, PTPRZ1, PDIA6, NIPSNAP2, ZBTB43, SARAF, SMC6, WDR43, HK2, RPSA, SERPINB1, SIAH2, TGM2, TAPBP, CHMP4C, TGFA, CTCF, UBE3C, KLHL24, EIF5, NUP62, MKNK2, COTL1, HEBP2, KPNA3, ITPKC, RAB8B, SERPINE1, SERF2, CTTNBP2NL, TAX1BP1, PFN1, SORBS2, REL, RWDD1, TIMM13, PCYOX1, GCSAM, LMNA, ATP1A1, ATRX, MUC4, SH3GLB1, DDT, LRPPRC, G3BP2, NICOL1, ACTG1, DIAPH3, S100A16, ERCC1, APOBEC3A, PXN, LMO4, EBAG9, CNPY2, BEX2, ABI3, RPL3, PYGL, HNRNPL, TXN2, PFDN4, ECH1, CAV2, CTNNA1, KMT2C, BCLAF1, TCEAL9, UQCR10, SBNO1, NEXN, MED4, PPP1CB, S100A11, BAG3, LRRFIP2, KIF13A, NAMPT, KIF5B, TAF7, SCPEP1, RPL15, SLU7, MTDH, TM4SF1, ANKRD12, VRK1, CDC25B, HSPD1, BDP1, EVPL, PBDC1, SNRPF, SMCO4, DPP4, RRP15, MFSD2A, TNF, C8orf33, CA9, TSC22D2, ATP5MC3, IGFBP3, RGS19, CWC15, SELENOF, SPECC1, KRT18, CLIC2, RAB18, ASAP1, RHOA, RHOF, CPSF2, CD53, CALML3, HNRNPR, KCTD12, ITGA3, IGSF9, TYMP, DUSP1, PRR11, SLC34A2, XBP1, SAA2, EIF2S1, ENO1, NENF, CNOT6L, TSLIG2, PRDM1, RPL36, PITPNB, VASP, RPL27, TNRC6B, FAM107B, MYO5A, SAP18, CCNK, NIFK, COMT, TUFM, ATP2B4, GM2A, TSHZ2, CIP2A, ITM2B, COL1A1, C1QB, RPS20, DDX60, ANXA11, ADA2, MARCKS, PPDPF, SERP1, CLU, RSU1, ZNF706, SURF6, PSMG3, SIGLEC10, KIFAP3, AKT2, R3HDM1, EIF4G2, F3, IDO1, URI1, CHD1, TGS1, PALMD, CEBPG, ZKSCAN1, COX17, ZG16B, PPIF, TRIP12, FGR, MAP3K13, BACE2, CLDN4, ABCG1, NAA40, DTX2, ARPC3, PHPT1, UCHL1, EMP2, CMTM6, GINM1, TALDO1, CYB5A, NDUFV3, SNU13, TLR10, CARD19, STMP1, PSMD8, CEP170, PBRM1, SLK, CAMK2D, JPT1, TUBA4A, PPP4R3A, METAP2, TRMT6, ZFAND5, PDIA3, SNX10, PAIP2, RPL21, APOBR, PPP2R5E, DIAPH1, RAD23B, IFI44L, ZNF644, VIM, CD3G, ETS2, MRTO4, SLC8A1, COPB2, RPS8, TMEM40, EDF1, CENPX, ARID3A, SRSF2, ANP32B, RPL41, BOLA2B, CAPG, ERP44, LIMA1, M6PR, UXT, PRNP, IGFBP2, FUS, NDUFA12, NRDC, SHTN1, STAT1, NPM1, TENM2, RPL27A, MTPN, ASNSD1, ARL6IP5, CRIP2, COL27A1, DCUN1D1, ROMO1, MNDA, SNF8, FOSB, INSIG2, GPNMB, SRSF10, UBE2D3, TSPAN6, SAMSN1, IL13RA1, CNDP2, CDC42BPB, RPL22, LMO7, ELF1, RPL5, VEGFA, HOPX, SGO1, SDC4, RPL34, CASP4, CALR, KPNB1, BZW2, SRFBP1, UBA6, SELENOW, PDPN, NRIP1, BPTF, RPS10, RSAD2, SFRP1, PSMB9, EIF1AX, IER3, ATP5ME, BANF1, FUT3, TNIP1, SULF2, DHX36, PPCS, UBTF, CA2, SLC12A2, LRRC4, RNASET2, KCNK1, LCP2, CCDC59, TOP2A, STC1, MTIF2, ARHGAP30, ADM, MBD4, NSA2, RBM22, PLEKHA5, BCL2L1, PDIA4, SHC1, SPDL1, SLC44A1, RAC2, GREM1, MKI67, HLA-B, AP3B1, LPAR6, CSNK1A1, UBAC1, CALU, AGR2, TNS4, GOLGB1, WFDC2, CD2AP, CEACAM5, PTTG1, RPL32, TLK1, SF1, PRKRIP1, PPP1R15A, ESD, SSBP1, PRSS3, HP1BP3, LGALS9, HLA-DMB, RPL13A, IER2, CDC42SE2, TCEA1, PPP1R14B, CLK1, VDAC2, LCN2, HMGB1, C12orf57, HLA-DOB, ZCCHC10, CASP8AP2, FLT3, IBTK, ATP2B1, GIPC1, HNRNPK, IMMT, RNF213, HLA-DMA, LAMA5, RNMT, SFPQ, SPAG9, LEO1, IDH2, PSMB1, AZGP1, ITGA2, RTF1, EHBP1L1, TMED3, SCLT1, CTSC, DTYMK, ESRP1, LSR, APPL1, DENND2C, NQO2, PSENEN, SREK1IP1, TSC22D1, CHCHD2, MDK, TRIP10, CNN3, WNT7B, EHD4, N4BP2, SYNGR2, NUDCD3, VAV3, SF3B6, IL2RG, PSMD1, ITM2A, HPS5, DEFB1, PFDN5, PDS5B, PPP2R5C, OLA1, CNN2, YWHAQ, RPL12, ARHGAP5, RFC1, ATOX1, PTPN1, GDI2, USP53, ISG20, SRSF4, MLPH, FRMD6, GADD45B, C9orf78, ANXA6, EIF4E2, TSPAN33, PLEK2, TAP2, FOS, XRCC5, KRT15, AIMP1, NDUFA10, SRP72, IDH3A, CREM, SOX15, MMP1, AKR1A1, IRF6, SMS, HK1, SECTM1, PSMC4, ENAH, NQO1, MTREX, UQCRB, RPL6, LY6D, LSM6, RGCC, PPIA, SOCS4, MYL12B, ECPAS, ABCE1, ZFP36L2, HEPHL1, CLEC7A, COA6, ACAP1, TCOF1, EZH2, PCF11, NR2F2, RIGI, MPZL2, REXO2, ZBTB7A, GSK3B, LAMC2, SESN3, TES, SKAP2, SF3B1, TERF2IP, CFAP97, FLNA, HLA-C, SLTM, LYZ, PLSCR1, KIF2A, GPRC5A, QSER1, GALNT3, RPL23, MAL2, XRCC6, RBM3, NEDD8, IK, SORL1, NUB1, KLF13, YLPM1, PSMC3, CD63, SPINT2, MGST3, ODF2L, EREG, RDX, HLA-A, FAM204A, ALDH7A1, CD55, C1orf54, SLC38A2, CNOT7, TRIR, RPS4X, TAP1, EPAS1, PHLDA1, SERINC3, CHMP1B, CD81, RCAN1, CFLAR, ACTN4, RSF1, A2ML1, RSL1D1, EPHX3, DBI, CKAP4, ATP6V1C2, RPL35A, GNL3, BRIX1, ATP5PB, ITGB1, DHRS7, PSMA7, TNFSF10, IQGAP2, PTTG1IP, EIF3B, RAB10, RPL10, KRT6B, NFKBIB, SCAF11, VHL, EIF5A, YWHAH, PIGR, LAMB1, ASS1, ISG15, HMOX1, SYF2, FCGRT, SNRNP27, SPOPL, TPM3, IL16, RGS2, FGL2, CIITA, KLF5, MYO6, COX4I1, USP34, PNPLA2, YWHAE, NDUFA3, CSTA, OSBPL8, MRPL47, S100P, SFT2D2, EIF2AK2, PTPRE, EIF1, HLA-E, RPS11, DYNC1LI1, SP140L, RPS5, RTN3, RTRAF, NMT1, OGT, RPS6KA3, SMC1A, OAS2, UBE2L6, ITSN2, FYN, LSM10, SUMO2, TMA16, MUC5B, SLC25A29, SNX20, AKR1C2, CCT7, DCAF7, SMTN, GPC1, PATJ, CD3D, MRPL57, MBP, MED13L, SNRPD1, FKBP1A, WDR75, PLIN3, SRPK1, ATP5MG, PAK1, ZRSR2, CDK6, MT2A, ACTR3, PPP1R2, TLN1, SINHCAF, PROM1, METTL5, PLAUR, ZNF106, PRRC2C, GLIPR2, SDAD1, USP10, DYNLT1, DAPP1, MYO1B, FAM177A1, CCAR1, STATH, LYPD3, PITX1, C19orf33, APOL2, GCC2, ARRDC3, WDR45B, HSP90AB1, TMOD3, KLF4, TSPYL2, DUT, NAA15, ADAM19, WDFY4, ARPC2, RPS29, PSMB7, CDH1, KPNA2, SLC39A6, PARK7, ICE1, STK38L, RACK1, STARD7, SNRPA, ATP5IF1, GSN, CEACAM1, TGFBI, KRT19, NDUFS8, RPL30, SERPINB6, TMPRSS4, EPHA2, PSMB4, IQGAP1, UPF2, TXNRD1, TPI1, PSMD7, NKG7, SRRM1, RPL7A, IL18, HM13, HNRNPD, GCA, IDS, CXCL9, ELF3, CEP290, ANXA2, CA12, FABP5, BIK, TNFSF13B, SMC5, PIM3, DKC1, PHF3, ATP5MF, VPS13C, GNG12, RPS27, FKBP4, COX6C, PCM1, MORF4L2, RPLP1, CEP295, CTSL, TPT1, TECR, ARL6IP1, RPS2, HNRNPC, SACK1A, GPC3, CRIM1, SRI, SLC38A1, CDC27, GLIPR1, BLVRB, CTSB, CDC42, NFKBIA, FRMD4B, DSG2, TAGLN2, REST, YTHDC1, UBE3A, PEA15, C3, SNX3, SWAP70, SERPINB13, VAC14, HLA-DOA, DYNC1H1, AP1S2, CXCL14, CCNB1, EHBP1, GLUL, UBE2S, VPS35, EMP3, TMEM184A, ATP5F1B, STON2, BCCIP, ALOX5AP, SCNM1, TNFAIP3, LMNB1, GALNT1, LLGL2, MIDN, CLIP1, RAB11A, MCM5, NAE1, IL32, G3BP1, SBSN, MZT2A, BIRC6, MFN1, POLR2L, CKLF, UTP3, RGS1, FBL, RBPJ, ERRFI1, SEMA4B, GNB1, DUSP4, TTK, NDRG2, PPP1R18, CAP1, EPC1, UQCRC1, PSMA3, CFL1, DDX46, RPS26, ODC1, FMNL1, CENPU, ALDH3B2, GNAI2, EIF5AL1, CLCA2, MYO10, PURB, SLC16A1, RBFOX2, FERMT3, SLPI, TAOK3, P4HB, TCEAL4, DUSP5, HIF1A, TUFT1, UBE2D2, DUSP6, CAPN2, SRSF7, TOX, SPRR1A, IGFBP6, DHX9, ATP5MC2, CLTB, CAVIN1, BCAP31, PARP1, XCR1, PGAM1, RALA, BCL11B, MX1, MFSD12, CBX3, SERPINE2, XRCC1, ZFP36L1, MPHOSPH10, CCL4, CCL4L2, SNRPG, EHF, RUNX3, EFNB1, DNAJC9, RPL8, LUZP1, MAP1LC3B, TNFRSF12A, CD99, C6orf132, MFF, CIRSR, RYBP, CXCL1, RSRC1, SEC61G, RPL22L1, PDS5A, UBA52, SLC7A5, SLC25A3, IL7R, C1QBP, CNPPD1, WASL, NFIX, SLC4A7, CYTH4, PABPC4, NOP56, MICALL1, RPS15, SREK1, TPRKB, CD151, LGALS3BP, RPL18, ITGA4, RFC3, RPS6, LRRC8A, RALB, MCFD2, PTAFR, EIF4A3, PLXNB2, RNF19A, COX7A2, RPS24, LITAF, GRHL1, MPEG1, SERPING1, CSNK1E, HCLS1, PKM, MGST1, CUX1, GSTO1, SOD2, EIF4H, PRPF6, SEM1, TBCA, OAZ1, PLD1, SH3KBP1, MIMS1, RNF145, CCNL2, HDAC9, LY6E, DNAJC3, COX8A, EEF1D, NDUFS4, SAMD9L, S100A7, LAMB3, SH3BGRL3, KRAS, SEC63, GTSE1, APLP2, PDAP1, PRSS22, CETN2, PHAX, GABARAPL1, RAN, SCNN1D, EIF1AY, RTN4, CD82, RIOK3, TACSTD2, DYNC1I2, FAM162A, PDGFA, CAVIN3, ACADVL, TRAM1, SENP6, LTB, CEACAM6, KRT16, SPATS2L, LBR, ZNHIT1, LAMP3, LY86, PLBD1, MRPL19, ATP6V1D, RAB25, MRPS5, ADISSP, ANP32E, SSR1, PUM3, ATP1B1, RNF130, LIMS1, LIPH, SOD1, HDGFL3, TIMP1, GPR183, APBB1IP, UACA, SULT2B1, BRI3, NDUFB1, CTR9, SLC25A6, LAP3, TP63, LPAR3, BCAM, CSTB, FCF1, MAP3K2, EIF2A, RPL38, IDH1, PDLIM5, TCERG1, MIER1, SSR3, MRPL12, PABPC1, TIMM10, USP1, MALL, CLSTN1, NAP1L4, AHCY, RPL36A, LST1, LGALS7, ATG14, ITGB8, TFRC, PNO1, IRF1, SMARCA5, RALBP1, CLDND1, NOL10, TMPRSS2, APEX1, P2RY6, GPR15LG, EML4, DSC2, PTMS, IFI27, USO1, RHOC, CNTLN, CADM1, RAP1A, SOX2, DSE, TIPARP, PLEKHA2, SLAMF8, IL36G, TP53INP2, CBX4, CDKN1A, VGLL1, RPS13, RBM25, BIRC3, GOLIM4, RPS27L, TAOK1, WASF2, ARPC1A, UTP11, TNFRSF1B, GNG5, FAM3D, F11R, RAB14, BZW1, OSBPL3, RBBP6, TINF2, KRT14, NT5C3A, SSB, RNF7, SLAMF7, PWP1, CCNL1, GPATCH11, EZR, AIM2, MESD, S100A10, SLFN5, EIF4E, PLEKHB2, MRPS6, SNW1, RAB29, HDAC2, SCAMP2, RAB31, CTNND1, BASP1, ERICH1, SLC2A6, LTB4R, PUF60, LUC7L3, ANAPC11, CLDN1, PEBP1, HSPA1B, TAF1D, FRG1, WBP4, SRSF11, CLEC2B, OPTN, MRPS35, ZC3HAV1, RANBP1, TMEM154, ZNF326, NT5E, CHMP2B, PPIG, GNA15, PDCD11, ACBD3, LRG1, PTPN13, MXD1, S100A12, MCM3, VRK2, ENSA, FAM3C, ITGA5, THOC2, PDLIM7, CRYBG3, MAP3K20, GLO1, AFDN, CENPE, GNPNAT1, EIF3K, TOPORS, ALYREF, ARF6, TPM2, PYCARD, CD59, NSD1, CKAP2L, MSL3, PGM2L1, NET1, TUBB, WAS, RPL31, PPP4R3B, ZNG1A, LGALS3, ID1, CTSZ, SETD3, BMS1, BTG3, MFSD1, DNAJA1, CCDC69, SGO2, MAPK6, FXYD5, CRYBG1, TMSB10, GRB2, NHSL2, CALD1, NASP, NAV1, GTF3A, OVOL1, KLF6, CCNI, PKN2, CDA, EIF5B, SPRR1B, ARPC1B, ALDH2, ATF3, RPL23A, TPR, CCT6A, KLK11, MPHOSPH8, PTPN6, MTSS1, SPCS1, CMAS, CWF19L2, IGFBP7, LSM3, ATP5MC1, GPR82, NR2F6, MYL12A, MIF, KLHL5, CD52, IFI35, EIF2AK4, THBD, SUPT16H, EPCAM, HSPA5, PHB2, LAMA3, MCOLN2, SRM, ARHGDIB, DDX17, ACTN1, REPIN1, RPS18, ARHGAP21, IER5, TBCB, BICD2, CEP350, KLK10, SLC16A3, MX2, SERPINB9, KLK7, CALM1, PCDH1, SYNE2, PTP4A2, CTDSPL, SLC7A1, RXRA, SNRPD3, LCP1, FSAF1, POLR1D, ROCK1, GPX2, SPARC, LYRM2, RPL26L1, CXCR4, KHDRBS1, STK4, TSPAN1, HSPB1, IRF8, PTP4A1, PAPOLA, SF3B2, PLEKHO1, U2SURP, IL1B, IMPA2, ALPL, SPRR3, ZNF302, TMBIM6, NT5C2, NDUFA13, IL6R, TXNDC17, CAPZB, SUCLG1, MPHOSPH6, COXFA4L3, AP2S1, SPRR2A, ATN1, MAFF, PGK1, S100A8, SERPINB3, CLTC, KMT2A, GJA1, ETS1, RPLP0, PSIP1, TMPRSS11E, KRT8, PARP9, SERTAD1, KCNK6, CMIP, PRR13, YEATS2, ARGLU1, PCBP1, ZEB1, PSMD14, PTMA, DST, BPIFB1, HMGA1, PLEKHS1, PPP1R12A, STMN1, NPC2, SPI1, SERINC2, SERPINB5, NOC3L, CDV3, NR3C1, SNRPB2, TMEM165, NRG1, ATG3, MYH14, PLAU, TMSB4X, SPRR2D, SMC3, UNC119, RAET1L, LRRFIP1, MARCKSL1, EXOC5, ACER3, IFI27L2, TMEM131, NOL8, PHF14, RPS25, MRPS12, DAAM1, SKIC3, SYNCRIP, PALLD, HLA-F, LRP10, GZMB, CEBPZ, TAF1B, THOC7, PNPLA8, EEF1A1, THUMPD2, DDR1, VDAC1, TOP1, REXO4, AKAP11, LPGAT1, PCDH7, CD46, CP, CKAP2, ALDH1A3, MYL6, GLTP, PRKAR2B, SMNDC1, WTAP, FGFR1OP2, LARP7, CD86, DCTN2, UBB, APRT, FAM120A, SLMAP, CDH3, PSAP, C1R, FLOT1, KRT13, SYAP1, MRPS18B, PTN, BID, CHURC1, SNX5, RPL14, RAB2A, BAG1, CDCP1, KIF20B, COXFA4L2, BAIAP2L1, MAFB, CTSH, ITGAV, CCL20, EIF3J, RALY, PSMF1, SHOC2, RAC1, KRT80, NEFL, ELL2, NACA, LDHB, PHIP, TXNL4A, LIMD2, TUBB4B, BCL2A1, NDRG1, SMIM14, GNPTAB, AHNAK2, DYNC1LI2, PHLDA2, ASAP2, PTPN12, HUWE1, HNRNPAB, MAP4K4, RSRC2, HCK, LSM14A, LMAN1, DNAJC8, TIGIT, EIF4B, ARID4B, RPAP3, NIPBL, BLOC1S1, LONRF1, ALDH1A1, SRGN, MYCBP2, OAS1, LRRC58, DBNL, DDX39A, FGFBP1, LFNG, COL17A1, CCDC186, TMF1, UGCG, EPHB3, GMFG, NCKAP1, BRD9, FGD2, PAK1IP1, AKAP13, CD96, ZFP36, ATAD2, RPL11, LGMN, S100A14, YME1L1, HNRNPU, BPGM, TCN1, NCKAP5, CD24, UBE2H, PLIN2, ADIPOR2, RANBP2, IFIT1, KNL1, WDHD1, MYADM, SETD2, AREG, PKP1, CTSD, S100A4, DDX52, KIAA1143, ARFGAP3, UVRAG, DMBT1, SMCHD1, METRNL, ANGPTL4, HSPA1A, HDIP1, TANK, GNLY, PRSS8, EHD2, DUSP23, RDH10, IRF2, KLF3, NPEPPS, SMAP1, RABEP1, FCER1G, RPL35, POLE3, ERP29, ENPP1, UCP2, GPCPD1, CD7, ANXA3, RHCG, VPS36, MRPL35, MRPS10, TXN, GMNN, YBX1, GPRIN3, TPMT, PTGFRN, TMEM79, RRBP1, CCND3, VPS26A, KYNU, SIRT7, TEX10, RAB7A, TNNT1, MAP4, GPATCH4, TOX4, NSRP1, CAST, COX5A, DICER1, YWHAB, TOR1AIP2, PARP4, SYK, FNIP2, ARPC5, JUNB, PDP1, PDCD10, PRKCSH, TMTC3, ASCC3, MSANTD3, SAT1, ZNF638, MCCC1, CYBA, CACYBP, ZYX, PI3, AQP3, TMEM41A, DECR1, GOLGA4, MRPL41, SDC1, CERS3, SQSTM1, HLA-DRB1, CLNK, PFKP, CCND2, TET2, HLA-DRA, ATP5F1C, CENPF, DDX21, PRDM2, SH3BGRL, C1S, DEK, ICAM3, IL1R2, EIF3I, RNF141, TM7SF2, EPSTI1, PAK2, ADIRF, CCNG2, LPP, CSRNP1, TK1, EEF1B2, SCGB3A1, HINT1, ATF4, MYO1F, CKB, RASSF2, MYOF, SELL, RAP1B, ZNF366, P4HA2, RPL10A, ENO2, MMP10, EHD1, SF3B5, FOXP1, MAPK1IP1L, CHP1, UBALD2, CCDC50, VTI1B, SLA, DAZAP2, SOX9, ERAP2, ING2, DDX5, MT1E, UIMC1, B2M, EVL, CD74, CAPZA2, WSB1, SELENOT, LSP1, C11orf58, INHBA, BRD2, ORAI2, EGLN3, DEGS1, B3GNT5, HLA-DPA1, KIF16B, HECTD1, HSP90AA1, GNL2, ITGB4, HCST, PMEPA1, CBL, ADGRE5, NCOR1, DDX3X, JUND, HPF1, AKR1B1, DNAJB1, MAP2K3, CAV1, GPBP1, PRP4K, NRBP1, AFG3L2, MZT2B, FGFR2, ARHGAP45, HMGXB4, CD164, MMP7, BUD23, ARF1, GYPC, LYPLA1, WAC, CSF2RA, GPX4, TLE4, WIPF1, SAMD4A, STK17B, MCL1, SMIM26, DBF4, TTF1, CAPZA1, TRIP11, DNAJC2, DENND1B, VAMP8, PLD3, CSE1L, PDLIM1, CCND1, LAPTM4B, NCCRP1, TSPAN14, SLC2A3, PRKCI, MLF2, STAU1, SPTBN1, RAB8A, RPS15A, NFE2L2, TTC9, NBN, ACTR2, CST3, LTBP1, HOOK3, CELF2, RBM28, LDLR, METTL8, CDC42EP1, MLEC, TMT1A, TMEM258, TNFAIP2, GSTK1, MAPKAP1, ADK, HSPA8, SKP1, CNTRL, IL1A, DNMT1, SON, AIF1, MSN, APOL1, CDC20, SDCBP, NDUFAF2, GTPBP4, RARRES1, SLC20A1, DMKN, PFDN1, RSRP1, BRCA1, ID2, COX6B1, VPS29, ZRANB2, PERP, TMC5, DUSP16, CXCL8, HACD4, ARID4A, DAPL1, MYC, DENR, CD3E, ABCC5, CDCA7L, COL7A1, FTH1, KHSRP, UBL5, TMEM160, CTNNBIP1, GTF3C6, SLC15A3, PHACTR2, TRA2B, ATP11B, HEXIM1, DDX24, ATG10, SUB1, GPI, PTPN11, PGF, ABCA13, DOCK2, RBBP8, HIGD2A, SERPINF1, EXOSC9, RPS12, CEP57, PRKAR1A, VAPA, DNAJB6, ARPP19, HNRNPA2B1, RPL13, CDK1, OST4, HILPDA, DPYSL2, HADHA, NCAPG, IVL, RPS16, CTSS, ANTXR2, ST3GAL5, ARPC4, RHOB, EGFR, SLC3A2, COPS9, MRPL18, CUL5, DHX29, RBMX, PARVG, POMP, ATP6V1E1, AHSA1, JUN, DNAJC21, ESF1, ICOS, FOXC1, SLC50A1, RGS18, SELPLG, SEL1L, RTF2, TUBA1B, SRPK2, ATP5PO, USP14, ATAD5, RAD21, JAK1, AKIRIN1, ARL8B, RBMS1, ANKRD22, RPS4Y1, TCP1, OR11G2, NECTIN2, TRIM69, SET, SPOCK2, MMP9, ACTB, FXYD3, CHD8, PLEKHA4, KTN1, GAPDH, UQCRQ, CD37, EFHD2, CKS1B, OCIAD2, UPP1, LCE3D, NDUFB5, SEMA3C, PTBP3, CARHSP1, IL6ST, GALNT6, SLC44A2, ZC3H12A, DNAJC15, NUCB2, UBE2F, HCAR2, CHMP4B, LYAR, LSM7, SCEL, UBE2K, VSIR, NFIB, LARP1, CSRP1, DYNLL1, CDK5RAP2, COPB1, SGK1, CD44, TP53BP2, STAT3, BATF3, FAU, CROT, NDUFS5, VPS4B, ANKRD36C, B4GALT1, TMBIM1, HMGN2, ATP5F1D, CAPNS1, YPEL5, RABL6, SP110, CMSS1, APP, CANX, ZC3H14, RPLP2, ABCF1, CD9, PLS3, FSCN1, EIF3A, LTF, RABAC1, ANPEP, PSMC1, COBLL1, CCDC88A, USP16, IFI6, PAICS, FRMD8, KRT6A, PRDX5, MIA3, UBAP1, BCL10, CCDC34, BAZ2B, SCIMP, ANKRD17, MTHFD1, FLOT2, RPA3, DDX50, TMEM147, ERBB3, TCF25, TNFRSF18, RAB11FIP1, VCP, BIRC5, SNX22, CNIH1, GMDS, JUP, BNIP3L, MAP7D1, BLOC1S6, TNIP2, CDK2AP2, CDC40, MEF2A, VSNL1, YY1, TMEM59, EID1, FARSB, TPM4, SNRPD2, RPS9, NUDT16, RPS28, HSPA4, BAZ1B, CIRBP, RPL4, GADD45GIP1, NOLC1, CLSPN, HES1, IFT20, RPL39, HSPH1, CDKN3, TBL1XR1, GDF15, CLEC9A, COXFA4, ZFR, FERMT1, KRT10, COPS2, BRCA2, ATP5PF, CPNE3, MBOAT2, PARL, BEX3, CCL28, PSMA4, RBM17, FLII, DUOXA1, ZC3H13, FDCSP, ATP5F1A, ETV6, TICAM1, ITGB2, INPP1, DSG3, PRMT2, FHL2, MACF1, LDHA, NDUFB2, MRPL33, ACOT7, NAB1, ROCK2, SUPT5H, PDZK1IP1, SELENOS, PPP1R7, AKR1C1, SPINK6, ADAM10, CST7, CD2, GJB3, NUCLEOLIN, ZFAND6, GBP2, CHTOP, SQOR, CHD2, RHOG, LGALS7B, TMPRSS11A, ZFC3H1, HELLS, SUDS3, NRBF2, CLDN7, FBLIM1, CHORDC1, DUOX2, MORF4L1, HLA-DQB1, SAMD9, HMMR, NFIA, TRAPPC1, ATP6V0E1, BARD1, NDUFB6, BTF3, SKA2, NTRK2, C1orf116, PTPRC, MNAT1, EIF6, RBM39, WDR1, NMI, ARPC5L, SMARCC1, GNAI1, SLIRP, FKBP5, IFIT3, GOT2, TMEM237, MYH10, FAM133B, SLC6A8, ASPM, CTNNB1, PPA1, FMNL2, AKAP9, RAB32, TFAM, ATP5PD, DNM1L, NUSAP1, HSPA6, PHLDB2, CAMSAP2, ANKRD11, DSP, SETX, SMC4, NEMF, YWHAZ, NSD3, SRP14, MBNL1, BOD1L1, STK24, YIPF5, NOL7, SCNN1A, POLR2A, CIB1, RFTN1, ZNF185, DNAJB2, CBR1, SREBF1, IFIH1, CDC37, NCKAP1L, UPK1B, SERPINB2, CYB5R3, RPS3, PIM1, PPT1, PTHLH, HNRNPM, LAMTOR1, FRA10AC1, TMPRSS11D, GBP5, CXCL17, TIMM17A, WDR82, TMEM219, MS4A6A, SNX6, KDM5B, TOB1, BST2, MUC1, TST, MTIF3, DNAJC7, TUBA1A, NOP53, RHOQ, MAST4, HNRNPH1, ATP5F1E, PDLIM4, KMT2B, ERLEC1, IFITM3, KRT17, CSDE1, CLIC1, SUSD3, WASHC4, GZMA, ATP6V1G1, WDR70, CLTA, RBM26, PRPF38B, DDX10, SLC1A5, TRIM16, S100A9, S100A6, CYCS, POF1B, HERPUD1, CETN3, HSPA4L, PRPF40A, GABARAPL2, SMAD5, KPNA6, PSMC6, COX7C, AAK1, CAB39, KRT5, CITED4, CD69, PLAC8, ST14, CCDC25, CAND1, PSMD2, ELOVL5, MANSC1, PSME1, C1orf21, COX6A1, UBAP2, ACSL4, NECTIN4, PPP2R2D, ACTL6A, IL1RN, DAXX, RBP1, TNRC6A, POU3F1, CDC5L, IFITM2, SEC62, EIF4G3, NCF2, EVI2A, KAT6B, RBBP4, FBXO32, HSP90B1, RPS3A, REX1BD, MCUR1, B3GNT3, BMAL2, BAZ1A, PPM1G, KCMF1, HERC2, PRELID1, MAOA, DSC3, SFN, LAD1, GUK1, CEP55, RCOR1, MRPS15, ACAP2, USP8, KMT2E, DYNLRB1, RND3, EPS8, STK17A, EBNA1BP2, NDUFB8, PIK3IP1, APCDD1, MAP4K1, NR4A2, UGP2, JTB, CORO1C, PIK3CB, ATP2A2, LSM5, IGFBP5, CWC22, HLA-DPB1, PPP2CA, TMED10, RNH1, PDCD5, PRSS27, MT1X, ARL4C, SMARCA2, APOL3, PRRC2B, SIGMAR1, SSRP1, DNASE1L3, FGD6, CPVL, EMP1, GOLGA2, HNRNPA1, NUCKS1, BBX, MYH9, SOWAHC, GADD45A, PRKDC, NTS, LXN, PLPP2, RABGAP1, TMPO, RECQL, RPL7, RPL37, BCAP29, UBE2Q2, SPINT1, HBEGF, SAA1, SERBP1, ARLN, UBXN4, GAA, SLC28A3, LAPTM5, BNIP3, GNB4, FLNB, ABI1, CCL5, PFDN2, TSC22D3, NUPR1, CPNE1, TTC1, SMC2, GJB6, ERO1A, RRM2, AP3D1, USP15, SNRNP25, P4HA1, PPL, VPS13A, APOL6, PPIB, AQP5, RAB6A, ECM1, MOB1A, JMJD1C, UBXN2A, RPL24, KRT7, S100B, RPF2, RPL18A, PLEK, GLS, ANLN, SSR4, HDLBP, MYO1C, COMMD6, RPS23, EIF4A2, HSPA9, N4BP2L2, DLGAP5, MPZL1, ANXA5, UFD1, NFKBIZ, GIGYF2, PSME2, BRD7, TYROBP, CTNNAL1, WNT10A, SKIL, RGS10, AP2B1, OTUB1, MRPL1, KNOP1, NDUFC1, UCHL5
